Paper: PMC6823448
Source: Rummagene, which extracts columns of genes from supplementary tables. Genes are given as human symbols even where the study used another organism, and not in the table's order.

Column: 41598_2019_52414_MOESM2_ESM.xlsx-Sheet1-Supplementary_Table_2_The_gene_list_of_the_605-gene_NGS_panel_used_in_this_study
Caption: EDTA and centrifuged at 1,600 × g for 10 min at 4 °C within **2**  Supplementary Table 2
Genes (50): ABCC2 ASNS AREG AXL ALDH2 BARD1 AKT3 B2M ASXL1 BCL2 ARID2 ATP7B AMER1 AURKA APC ADH1C AURKB ABCG1 ATM ABCC11 ADCY2 AKR1C3 ATR ARAF ACSS2 ASPH AKT1 AXIN2 ABCG2 ARMS2 ACVR1 AXIN1 BCL2L1 ABCC1 ACTL6A AKT2 ARID1B AR ATRX ABCB1 ARID1A ALOX12 APLF ADH1B ABCC5 ANXA5 ABCC4 BAP1 ABL1 ALK

Column: 41598_2019_52414_MOESM2_ESM.xlsx-Sheet1-Unnamed_1
Caption: EDTA and centrifuged at 1,600 × g for 10 min at 4 °C within **2**  Supplementary Table 2
Genes (49): BMPR1A CCL18 CBL CCND3 CBFB BCL2L11 CDKN2B CADM2 BUB1 CAMTA1 CDK8 CCND1 CAPN2 CDK12 BRIP1 BLM CCND2 CASP7 CDC73 C8orf34 CDK4 BCORL1 CDK6 BCL6 BRAF BRCA2 BCOR LRMDA CACNA1C CDKN1C CD79A CCNE1 CDKN2A BTK CD79B CDKN1B CARD11 BRD2 CASP8 CDKN1A CALR CD274 BRD4 BRCA1 CBLB CBR1 CDA CDH1 CBR3

Column: 41598_2019_52414_MOESM2_ESM.xlsx-Sheet1-Unnamed_2
Caption: EDTA and centrifuged at 1,600 × g for 10 min at 4 °C within **2**  Supplementary Table 2
Genes (49): DDR2 CXCR4 CRLF2 CYP2D6 DDX51 DSCAM CSF3R CMPK1 CUL3 CYP2C8 CYP2B6 CRKL CHD4 CFD CYP1B1 CYP19A1 CIC E2F7 CYLD CTNNB1 ECT2L DPYD DDX3X CYP1A1 DAXX CSMD3 CDKN2C DICER1 CYP3A5 DYNC2H1 DOT1L CYP2E1 CYP2C19 CHEK1 DHFR DDIT3 CHEK2 CYP3A4 CEBPA CFH CXXC4 DNMT3A CSF1R EED CYP1A2 EDN1 CNTNAP5 CREBBP CTCF

Column: 41598_2019_52414_MOESM2_ESM.xlsx-Sheet1-Unnamed_3
Caption: EDTA and centrifuged at 1,600 × g for 10 min at 4 °C within **2**  Supplementary Table 2
Genes (50): FAT1 ERRFI1 ABRAXAS1 EPHA5 FCGR3A FANCC ERCC2 FGF19 EGF ERBB4 EP300 EWSR1 ESR1 EXT2 EPCAM EIF3A EREG EPHA7 ERG EPHA3 EGFR FANCI FANCG ERCC5 ERBB2 FBXW7 EZH2 ELAC2 ERCC4 EPHB1 EXT1 FANCA ETV6 ERBB3 ENOSF1 FGF1 FCGR2A ETV1 EPHX1 FANCB TENT5C FGF10 ESR2 EPHA2 ERCC3 ERCC1 FBN3 FGF2 FANCL ETV4

Column: 41598_2019_52414_MOESM2_ESM.xlsx-Sheet1-Unnamed_4
Caption: EDTA and centrifuged at 1,600 × g for 10 min at 4 °C within **2**  Supplementary Table 2
Genes (50): FGF23 GNAQ FGF6 GNA11 FGF7 FOXM1 GREM1 GATA6 GLRX FLT1 FUBP1 GRIN2A GPER1 FGFR4 GPX5 FGFR3 FGF9 FNTB GATA2 FGF8 GATA1 GAB2 FOXA1 FLT4 FGF3 FLCN FOXP2 FOXP1 GLI1 FGFR2 GEMIN6 GPRIN2 GALNT14 FLT3 FH GATA3 GGH FGF4 GEN1 GK5 FGF5 FOXL2 FOLR3 FGFR1 GMEB1 GNAS FUS GSK3B GLIPR1 FOXK2

Column: 41598_2019_52414_MOESM2_ESM.xlsx-Sheet1-Unnamed_5
Caption: EDTA and centrifuged at 1,600 × g for 10 min at 4 °C within **2**  Supplementary Table 2
Genes (45): GSTM3 JUN HMGCR HNF1A H3-3A IL16 HIF1A KCNJ5 HSP90AA1 IRS2 HJV IL7R HSD3B2 GSTA1 GSR IFNLR1 JAK1 HOXB13 IGF2 IDH2 JAK3 HGF HMGA2 IGFBP3 INHBA IDH1 HSPA5 HNF1B IRF4 KDM5A HRAS HSD17B3 IL23R HLA-G HDAC2 IGF1R INPP4B GSTP1 JAK2 IKBKE IL1B HTRA1 IL13 IKZF1 IFNL2

Column: 41598_2019_52414_MOESM2_ESM.xlsx-Sheet1-Unnamed_6
Caption: EDTA and centrifuged at 1,600 × g for 10 min at 4 °C within **2**  Supplementary Table 2
Genes (49): MEF2B LARP4 MAD1L1 KDM6A LRP1B LBR LRP2 MED12 MAPK1 MEN1 KMT2B KLF4 LRIG3 MGAT4A LIG3 KDR KRT5 KIF1B MLH1 KMT2D MAP2K2 MAPKBP1 MAP4K4 KRAS MAP2K4 LYN MKI67 KMT2C LATS2 KEAP1 LMO1 KRT14 KMT2A KIT MAX MAPK3 MITF KLLN MET MAP3K1 LGR5 MDC1 KDM5C MAP2K1 MDM2 LATS1 MDM4 KRT15 MCL1

Column: 41598_2019_52414_MOESM2_ESM.xlsx-Sheet1-Unnamed_7
Caption: EDTA and centrifuged at 1,600 × g for 10 min at 4 °C within **2**  Supplementary Table 2
Genes (50): NFE2L2 NTRK1 NR4A3 MSH6 NRAS MYC PALLD MYOD1 OPRM1 NOTCH1 MTOR OTOS NQO1 NAB2 MTHFR NF2 MYCL NOTCH2 NFKBIA MYCN PALB2 NPM1 MSH2 NTRK3 NR1I2 NOS3 NKX2-1 NSD1 NRG1 NCOA3 NCOA1 MST1R NOTCH3 MYD88 PAK1 NT5C2 NTRK2 MSH3 MPL NOVA1 NQO2 NUP93 NUTM1 NF1 MLH3 MUTYH MRE11 NAT2 NBN MTUS1

Column: 41598_2019_52414_MOESM2_ESM.xlsx-Sheet1-Unnamed_8
Caption: EDTA and centrifuged at 1,600 × g for 10 min at 4 °C within **2**  Supplementary Table 2
Genes (50): PAX3 PIK3CG PPIB PDCD1LG2 PIK3R2 PRKN PIK3CD PMS2 POR PIM1 PLAUR PRKACB PDGFB PAX7 PRDM1 POLD1 PLIN2 PTGS2 PIK3R1 PGR PREX2 PRKAR1A PTCH1 PDCD1 PAX5 PPP2R2A PTEN PRDX4 PARD3B PTN PDGFRA PTGES PDGFRB PIGB POLE PIK3CA PMS1 PIK3CB PAX8 PBRM1 PDPK1 PCBP1 PRSS1 PRKACA PRKCI PTGER4 PSME2 PPP2R1A PLCG2 PARP1

Column: 41598_2019_52414_MOESM2_ESM.xlsx-Sheet1-Unnamed_9
Caption: EDTA and centrifuged at 1,600 × g for 10 min at 4 °C within **2**  Supplementary Table 2
Genes (50): RHBDF2 ROBO2 SDHAF2 SCN10A SDHC PTPRT REL RILP PTPRD RAF1 RRM1 RIT1 RAD50 RAD21 RRAS2 SDHA RPTOR RAD51C RNASEL SELL SDHD RBM10 PZP RB1 RAC1 RSF1 ROS1 RET RAD51 SBDS RUNX1 RHOA RPS6KB1 RHEB RNF43 RAD51B RGS5 RECQL4 RBFOX1 SELE RAD52 PTPN11 RIF1 RECK SDHB RAD51D RICTOR RAD54L RECQL RARA

Column: 41598_2019_52414_MOESM2_ESM.xlsx-Sheet1-Unnamed_10
Caption: EDTA and centrifuged at 1,600 × g for 10 min at 4 °C within **2**  Supplementary Table 2
Genes (50): SRC SEMA3C SLC22A4 SLC15A2 SOD2 SLCO1B1 SETD2 SETD7 SULT1A1 SMAD3 SRSF2 SETBP1 STAG2 SPINK1 SPOP SHOX SPEN SOX9 SUZ12 SMAD2 SOX10 SLC22A5 SRD5A2 SLC28A2 SS18 SOCS1 STAT3 SMAD4 SYK SMO SOX2 SLC28A1 SLC22A1 SLC19A1 SLX4 STK11 SLCO1B3 SF3B1 SMARCA4 SMARCB1 SLC22A16 SOCS6 SLC31A1 SHMT1 SUFU TBX3 SH2B3 SLC29A1 SLC22A2 SYNE1

Column: 41598_2019_52414_MOESM2_ESM.xlsx-Sheet1-Unnamed_11
Caption: EDTA and centrifuged at 1,600 × g for 10 min at 4 °C within **2**  Supplementary Table 2
Genes (48): YES1 TSPAN31 UGT1A4 UBE2I TNFRSF14 TFE3 XPC UGT1A9 TOP1 WRN VEGFC TNFSF8 TNFAIP3 TNF TERT TSC1 XRCC3 TRAF1 TET1 XRCC1 WIF1 TGFB1 TSC2 UGT1A1 TNFSF11 WAS U2AF1 UGT1A6 XPO1 XBP1 VEGFA TSHR YAP1 WNT5B TET2 TPMT TNFRSF11B TMEM127 TP53 XRCC4 TMPRSS2 TGFBR2 TYMS TNFRSF19 VHL XPA WT1 TUBB1

Column: 41598_2019_52414_MOESM2_ESM.xlsx-Sheet1-Unnamed_12
Caption: EDTA and centrifuged at 1,600 × g for 10 min at 4 °C within **2**  Supplementary Table 2
Genes (5): ZNF750 ZBTB16 ZNF367 ZNF423 ZNF717

Column: 41598_2019_Article_52414.nxml--Gene_Name
Caption: higher than that of POLE&POLD1 WT group. The ratio of variation frequency of PMS1, MLH**3**  Mutation rate and mutation ratio for key driver genes when comparing POLE/POLD1 damaging variant groups with the WT groupSMAD2PDGFRAPMS1MLH3MSH3TGFBR2MLH1ROS1MSH6KITHGFATMRB1NTRK3CHD4FBXW7CTNNB1FGFR2PIK3CAARID1AALKBRCA1NTRK1MSH2KEAP1RETBRCA2SMAD4PMS2GNASSMARCA4METFGFR1KRASNRASEGFRAPCTP53HER2FGFR3BRAF
Genes (41): EGFR ERBB2 FBXW7 RB1 SMAD2 ALK FGFR1 CTNNB1 MET PDGFRA ARID1A MSH6 ATM FGFR3 MSH2 KRAS NTRK1 HGF BRCA1 APC PMS1 MLH3 KEAP1 ROS1 BRAF SMARCA4 CHD4 TGFBR2 PMS2 BRCA2 FGFR2 RET TP53 SMAD4 MSH3 KIT PIK3CA NRAS NTRK3 MLH1 GNAS

Column: 41598_2019_Article_52414.nxml--Gene_Name_1
Genes (38): MSH2 RET APC MLH3 TGFBR2 BRCA2 KRAS MSH3 BRAF ARID1A RB1 CHD4 SMARCA4 PDGFRA PIK3CA NTRK3 NTRK1 ALK MLH1 ATM GNAS NRAS BRCA1 MSH6 HGF TP53 EGFR FGFR2 PMS2 MET SMAD2 SMAD4 FBXW7 FGFR1 CTNNB1 PMS1 KIT ROS1

Column: 41598_2019_Article_52414.nxml--Gene_Name_2
Genes (18): MSH3 CHD4 PMS2 PIK3CA SMARCA4 EGFR ALK CTNNB1 BRCA2 APC MLH3 GNAS TGFBR2 TP53 FBXW7 ATM ARID1A KRAS
